Paper: PMC3299338
Source: Rummagene, which extracts columns of genes from supplementary tables. Genes are given as human symbols even where the study used another organism, and not in the table's order.

Column: IJE2012-381824.nxml--33_only
Caption: common to both temperatures and MED1, NF1, and SP1 specific to the 37°C samples (**Table 4**)  Gene lists for the biological processes (BP) “chordate embryonic development” and “embryo development” found to be overrepresented among the known AR-interacting proteins identified in the N-TAP purifications from the 37°C samples but not the 33°C samples by the bioinformatics tool “DAVID” and “g-profiler”. Listed are the interacting proteins that were unique for the nonproliferating cells (37) and interacting proteins common to both (common). The AR is bolded. AR-interacting proteins identified only in the 33°C samples are not involved in biological processes addressed here. No counterpart for the biological process “anatomical structure morphogenesis” could be identified by DAVID37MED1NF1SP1TGFBI1NR3C1
Genes (9): ARID1B, GTF2F1, KDM3A, MED17, MED24, NPM1, NSD2, SMARCD1, SRC

Column: IJE2012-381824.nxml--37_only
Genes (16): CALCOCO1, DAPK3, FKBP5, GAK, GATA3, KDM5B, MED1, NCOA2, NF1, NR3C1, PIAS1, PSPC1, RANBP10, RB1, SP1, TRIM24

Column: IJE2012-381824.nxml--Common
Genes (29): ACTB, AR, ARID1A, ATAD2, BRD7, BRD8, CALR, CCAR2, DAXX, DNAJA1, EHMT2, EP300, HDAC6, HSPA1B, KAT7, KDM1A, MCM3, NCOR2, NELFB, PELP1, PPP2R1A, PRKDC, PRPF6, PSMC3, SART3, SMARCA2, SRCAP, STAT3, ZNF318

Column: IJE2012-381824.nxml--Regulation_of_transcription_BP_DAVID
Genes (6): GTF2F1, KDM3A, MED17, MED24, NSD2, SMARCC1

Column: IJE2012-381824.nxml--Gene_expression_BP_g-profiler
Genes (27): ATAD2, BRD7, BRD8, CTNNB1, DAXX, DDX5, EHMT2, EP300, FLNA, HDAC1, HDAC6, KAT7, KDM1A, KHDRBS1, MCM3, NCOR2, NELFB, NONO, PA2G4, PRPF6, RBM14, SFPQ, SMARCA2, SMARCA4, STAT3, TP53, ZNF318

Column: IJE2012-381824.nxml--Unnamed_2
Genes (11): CALCOCO1, GATA3, KDM5B, MED1, NCOA2, NR3C1, PIAS1, PSPC1, RB1, SP1, TRIM24

Column: IJE2012-381824.nxml--Unnamed_3
Genes (8): GTF2F1, MED17, MED24, NPM1, NSD2, SMARCC1, SMARCD1, SRC

Column: IJE2012-381824.nxml--Unnamed_4
Genes (8): CTNNB1, HDAC1, KDM1A, NCOR2, PRKDC, PSMC3, SMARCA4, TP53

Column: IJE2012-381824.nxml--Chromatin_remodelling_by_SWI_SNF
Genes (7): CTNNB1, EP300, HDAC1, STAT3, TP53, XRCC5, XRCC6

Column: IJE2012-381824.nxml--Unnamed_7
Genes (10): ACTB, CTNNB1, GATA3, GSN, HDAC1, NCOR2, PRKDC, SMARCA4, STAT3, TP53

Column: IJE2012-381824.nxml--Embryo_development_BP
Genes (7): EP300, KDM1A, NCOR2, PRKDC, PSMC3, SMARCA4, TP53
